Paper: PMC13503924
Gene lists read by software from the paper's tables and supplementary files (Rummagene). Names were converted to human gene symbols, whatever the organism studied; row order is not kept.

Column: v1.xml-Table_1-Protein_name
Genes (8): ABCB1 AKT1 CDH1 CYP2B6 ESR1 ESR2 PPARG TRPV1

Column: v1.xml-Table_2-Protein_name; v1.xml-Table_4-Target_protein; v1.xml-Table_5-Target_protein; v1.xml-Table_6-Target_protein; v1.xml-Table_7-Target_protein
Genes (5): ABCB1 AKT1 CDH1 ESR1 PPARG

Column: 41598_2026_53032_MOESM1_ESM.docx-13-Target_gene
Genes (22): ABCB1 AKT1 BAD CASP9 CAT CDH1 CYP2B6 ESR1 ESR2 GMFB GSTA1 GSTA2 GSTA3 GSTA4 HPGDS PIRT PPARG SRC TIMP1 TRPA1 TRPM8 TRPV1

Column: 41598_2026_53032_MOESM1_ESM.docx-14-Symbol
Genes (582): AADAT AANAT ABCA13 ABCB1 ABCC3 ABCC9 ABHD6 ABL1 ACE ACE2 ACHE ACMSD ADAMTS19 ADAR ADCY5 ADCY7 ADCY8 ADCYAP1 ADGRG1 ADH1B ADIPOQ ADM ADORA1 ADORA2A ADRA2A ADRB1 ADRB2 AGER AGO1 AGO2 AGPAT4 AGRN AGT AGTR1 AKAP5 AKR1C4 AKT1 AKTIP ALDH2 ANKK1 ANXA1 ANXA2 APAF1 APC APLN APLNR APOA4 APOE APP AQP4 AR ARC ARF1 ARHGEF18 ARHGEF3 ARRB1 ASIC3 ASMT ATF2 ATP1A2 ATP5F1A ATP6V1B2 ATXN3 ATXN7 AVP AVPR1B BDNF BHLHE22 BPNT1 BRCA1 BRCA2 BSN C5 CACNA1A CACNA1C CAMK2A CAMK2B CAMK2G CAMP CAT CBLN1 CCDC88A CCL2 CCL20 CCL3 CCL5 CCND1 CCR2 CCR5 CD163 CD274 CD38 CDC42BPB CDH1 CDH13 CDH18 CDK5 CHAT CHGA CHL1 CHRM2 CHRNA3 CHRNA4 CHRNA5 CHRNB4 CLDN5 CLOCK CLSTN2 CLU CNP CNR1 CNR2 CNTNAP2 COL1A1 COL1A2 COMT CORT CPE CPM CPS1 CPT1A CR1 CREB1 CREB5 CRH CRHBP CRHR1 CRHR2 CRP CRY2 CSF2RB CTNNB1 CX3CL1 CXCL12 CXCL8 CXCR4 CYP11B1 CYP19A1 CYP21A2 CYP2B6 CYP2C19 CYP2D6 CYP3A4 CYP3A5 CYTH1 DAO DAOA DCANP1 DCC DDX21 DGKH DICER1 DIO1 DIO2 DISC1 DKK1 DLG4 DLGAP1 DMD DNASE1 DPP4 DRD1 DRD2 DRD4 DRD5 DSCAM DTNBP1 DUSP22 DYNC1H1 EGF EIF3F ENO2 EP300 ERBB4 ERCC1 ERCC2 ESM1 ESR1 ESR2 FAAH FABP2 FABP7 FADD FAS FEV FGF2 FGF21 FGF22 FGF9 FKBP4 FKBP5 FMR1 FNDC5 FOSB FOXL1 FOXP2 FTO GABRA6 GAD1 GAD2 GAL GALR1 GALR2 GALR3 GBA1 GC GCK GCLC GCLM GDF15 GDNF GFAP GH1 GHRL GHSR GJA1 GLI1 GLI2 GLS2 GLUL GNAL GNB3 GPR39 GPR50 GPT GPX1 GRIA1 GRIA2 GRIA3 GRIA4 GRID2 GRID2IP GRIK3 GRIK4 GRIK5 GRIN1 GRIN2A GRIN2B GRIN2C GRK2 GRM1 GRM2 GRM3 GRM4 GRM5 GRM7 GRM8 GSK3B HACE1 HAT1 HAVCR2 HCRTR2 HDAC6 HES6 HIF1A HMCN1 HMGB1 HMOX1 HOMER1 HP1BP3 HSD11B1 HSD11B2 HSPA4 HTR1A HTR1B HTR1D HTR2A HTR2C HTR3A HTR3B HTR3D HTR4 HTR5A HTR6 HTR7 HTT ICAM1 ID3 IDO1 IFNA1 IFNG IFNGR1 IFT88 IGF1 IGF1R IGF2R IL10 IL11RA IL16 IL17A IL18 IL1A IL1B IL1R2 IL1RN IL2 IL20RB IL23A IL33 IL4 IL5 IL6 IL6R IL7 IQSEC2 IRF1 ITGA2 ITGAL ITGB1 JAK1 KCNB1 KCNJ10 KCNJ5 KCNK2 KLF11 KLF5 KLK8 KMO KRAS L1CAM LCN2 LCT LEP LEPR LGALS3 LHPP LILRB2 LRRK2 LTA LTB4R2 LY86 LYNX1 LZTS1 MAD1L1 MAOA MAOB MAP1B MAP2K1 MAPT MAS1 MAX MC4R MCHR2 MCPH1 MDGA2 MECP2 MET METTL13 MIF MKLN1 MMP2 MMP8 MMP9 MORC1 MTHFD1 MTHFR MTNR1A MTNR1B MTOR MTR MUC4 MYCBP MYO18B NALF1 NCAM1 NCAN NEFL NEGR1 NF1 NFKB1 NGF NGFR NLGN1 NLGN2 NLRP12 NLRP3 NOS1 NOS1AP NOS2 NOTCH1 NOTCH3 NPAS2 NPAS3 NPPB NPSR1 NPY NR3C1 NR3C2 NR4A2 NRG1 NRXN1 NRXN2 NT5DC1 NTF3 NTN1 NTRK2 NUCB2 OGG1 OPRK1 OPRM1 OR7D4 OTX2 OXT OXTR P2RX2 P2RX7 PAK1 PAK3 PARP1 PAWR PCLO PDE11A PDE1A PDE4A PDE4B PDSS1 PDYN PEA15 PEBP1 PENK PER2 PER3 PF4 PGR PICALM PICK1 PIWIL1 PLA2G4A PLA2G7 PLAT PLCB1 PLCB4 PLCG1 PLK2 POLG POMC PON1 POU2F1 PPARG PPARGC1A PPM1F PPP3CA PRDX1 PRKACA PRKACB PRKAR1A PRKCB PRKCE PRKCG PRKN PRL PRNP PRRT1 PSEN1 PSMD9 PTEN PTGS1 PTGS2 PTK2 PTPN11 PTPRD PTPRR PYCARD PYY RAI1 RAPGEF3 RBFOX1 RCL1 RELN REN REST RGS10 RGS2 RGS4 RLN3 RNF123 RORA RPEL1 RTN4 RXFP3 S100A10 S100B SAT1 SCD SELE SEMA3A SERPINE1 SGCE SGK1 SGSM2 SHANK2 SHANK3 SHBG SIRT1 SIRT2 SLC18A1 SLC1A3 SLC24A1 SLC24A2 SLC30A3 SLC30A4 SLC30A5 SLC30A6 SLC5A7 SLC6A15 SLC6A2 SLC6A3 SLC6A4 SLCO1C1 SLFN12L SMCHD1 SMPD1 SMPD3 SNAI1 SNAI2 SNCA SNTB1 SOD1 SOD2 SORCS2 SORCS3 SOX5 SP4 SQOR SRA1 SRF SST STAT1 STAT4 STAU2 STK32C STUB1 STX1A STXBP1 SULT2A1 SYN1 SYNGAP1 SYT7 TAC1 TACR1 TBP TCF7L2 TEF TFAP2B TGFB1 TGFB3 TGFBR3 TIMELESS TIMP2 TLR4 TLR9 TMEM161B TNC TNF TNFRSF1B TNFSF10 TNNI3 TOMM40 TOR1A TP53 TPH1 TPH2 TPO TPPP TRANK1 TREM1 TRPV1 TSPO TTC9B TTR TXN UCN3 UGCG VCAM1 VCAN VDR VPS13A VRK2 WFS1 WWC1 YY1 ZNF354C
